Source: Rummagene, which extracts columns of genes from supplementary tables. Genes are given as human symbols even where the study used another organism, and not in the table's order.

Genes (15): BMPR2, TNIK, CSNK1A1, PLK1, MYLK, TAOK1, CSNK1A1L, CAMKK1, CSNK1E, CAMKK2, PLK3, PIK3CG, PLK2, PIP4K2C, RPS6KA4
Column: NIHMS559591-supplement-1.pdf-13-Unnamed_0
Caption: 50 μM while showing less than 50% inhibition in a counter screen (His6 only) (**Supplementary Results**)

Paper: PMC3998711
